Paper: PMC11570359
Source: Rummagene, which extracts columns of genes from supplementary tables. Genes are given as human symbols even where the study used another organism, and not in the table's order.

Column: dgae097.nxml-Table_2-Marker
Genes (9): CD4 CD69 CD8A IL13 IL17A IL4 IL5 NCAM1 TNF
